Paper: PMC9122264 (part 1 of 7)
Gene lists read by software from the paper's tables and supplementary files (Rummagene). Names were converted to human gene symbols, whatever the organism studied; row order is not kept.

Column: mmc5.xlsx-Cytotoxic_C1-Gene_ID
Caption: the following: lineage-defining markers; known cytotoxic, regulatory, and proliferation genes (Figures 3A–3C and S4; **Table S4**)  Table S4. Subclustering, annotations and enriched genes among T/NK cells and macrophages, related to Figures 3 and 4
Genes (365): ARPC5, NKG7, CCDC167, PDE4B, OTULINL, NFKBIZ, HIVEP2, RORA, OPLAH, JUN, LPIN2, CTLA4, TUBA4A, PTPN4, TFRC, TXK, TPI1, NUDT1, ZFP36, TESC, SLC44A2, NCR1, FAR1, CX3CR1, STK17A, SUB1, SNX18, EEIG1, JPT1, EEF1G, ARL6IP5, CD38, PPP1CC, CLDND1, PAK2, BTG1, TRAM1, BIRC3, CSRNP1, NDFIP1, JAK1, INPP4A, PTTG1IP, NAP1L1, RNF213, SLAMF1, FGL2, PDE4D, SH3BGRL3, SPOCK2, PTPN22, RAPGEF6, KLRF1, FTL, RIPOR2, KLRD1, RBPJ, MIF, CD7, SFT2D1, CAP1, CD3G, RPL3, HEG1, MBNL3, STAT1, MPP7, ANXA1, FURIN, PRDX1, PPP3CA, ITGAM, CLEC2D, SIT1, CD28, SYNE2, ZEB2, PIK3AP1, CD247, PXN, LNPEP, ARL5B, RPS15A, GTF3C1, ITGB2, MADD, GAPDH, PTPN12, FLNA, CDC50A, NTAN1, RASSF2, ITGB7, BCL11B, DNAJC1, IFI27L2, CDKN1B, BATF, B4GALT1, NFATC2, PIK3R1, TMEM123, HCST, CD6, ANP32B, LIMS1, RGCC, SS18L2, GZMM, PRSS57, NUP50, GIMAP7, RUNX3, GPR141, CD8B, TIMP1, S1PR5, ZEB1, LAPTM5, EEF1B2, FUOM, RAP1B, MTDH, MAN1A1, STK17B, CD82, MT-ND3, HSPD1, CD5, APBB2, COL11A1, EOMES, CDK17, GPR65, RRN3, PLAAT4, KCNA3, ABRACL, ISCA1, KLRB1, ITGA1, GNLY, DYNLT1, ERN1, CYLD, LRIG1, RILPL2, PPP1CB, IL2RA, EZR, CD96, IRAG2, EFHD2, PDCD4, TTC39C, CCR6, CD63, SYTL2, CD226, CD48, NUCB2, IDS, SEMA3G, CCL5, CAPN2, DDT, PRF1, ADGRG1, CD2, IRF9, AHNAK, CCR5, PA2G4, TMPO, PGK1, SAMD3, SLC25A5, KLF3, CD27, ITGA6, PTGER4, KLRK1, LITAF, DUSP4, AFAP1L2, PECAM1, CHD3, ZFP36L1, MAPK1, TCF7, METRNL, CCR3, RHOC, CLEC12A, CMA1, MCOLN2, HNRNPU, IL7R, MFHAS1, ACTG1, RASGRP2, GRAP2, ARHGAP26, PAG1, ARHGAP9, MYO1E, DGKA, GZMA, GSPT1, ZBP1, KLF12, LST1, S100A10, JUNB, HIVEP1, NDUFS5, CKS2, STARD3NL, CD4, DHRS7, RGS1, PDAP1, UBASH3B, USP36, CD44, IL7, SPINK2, IKZF3, ADCY7, STMN1, SEC61B, G3BP2, LYAR, RASGRP1, RPL22L1, APOL6, NR4A3, SYK, PLCG1, HNRNPLL, VIM, SYNE1, IL6ST, PRKACB, UCHL5, CD3E, TNFRSF25, TOB1, CLINT1, YWHAQ, KLRC1, CAMK4, DUSP1, ENO1, CALM3, ENPP4, MOB2, LAT, LPXN, TSPAN2, BCAT1, CYTH1, DYRK2, SLA2, RPLP1, LIME1, DPP4, TYROBP, ZFP36L2, TNFSF10, CASP10, IER2, RGS9, GPR183, PMEPA1, RAP1A, ISG15, COTL1, RUNX2, DUSP16, PLPP5, NOSIP, CDC14A, EED, BTG2, THY1, ITGB1, NABP1, TSPAN32, SAMSN1, HMGB2, TNFAIP3, FYB1, FGFBP2, GZMH, DUSP5, APMAP, ITGAD, NCR3, SLC2A3, LTB, SATB1, PLAC8, TANK, PPP2R5C, BCL2, CNN2, RPLP0, GPCPD1, TMEM263, CBLB, LYST, TPST2, IRF2BPL, HOPX, ATP5F1E, CLNK, LAT2, HMGB1, DENND2D, CLCN7, NFKBIA, FOS, PDGFRB, CEMIP2, N4BP1, CD244, RASA3, FBXW7, HIF1A, PABPC1, NIBAN1, ARID5B, GMFG, FCER1G, EVL, SLAMF6, ARL3, CD69, EGLN3, RGS16, CD3D, ICOS, CST7, FAM107B, GPBP1, CCNL1, SPN, SLC35E1, VAV3, GZMB, PKM, CCND2, GPRIN3, SSBP4, TNF, SYTL3, RPL36AL, CMC1, GALM, MTHFD2, LMO4, CLEC2B, PITPNC1, PSMA7

Column: mmc5.xlsx-Cytotoxic_C2-Gene_ID
Genes (239): SAMSN1, ATF4, ITM2A, ERN1, KDM6B, CXCR4, PECAM1, YWHAB, RASGEF1B, RBPJ, RAC2, SYTL3, RAB8B, S100A10, ARPC2, CD4, STK17A, CORO1A, HMGCS1, HEG1, IFRD1, MYLIP, TRAF1, ZNF331, JAML, PRF1, ADD3, EML4, GIMAP6, CD69, RBMS1, PPP1R15A, JUN, SYTL2, TMEM154, KIAA0040, PLXNC1, TMEM263, GZMH, H3-3B, CD38, CCDC167, ARF4, CD83, PDE4B, ATP5F1E, YPEL5, ARHGDIB, RORA, IQGAP1, BATF, JUNB, S1PR1, S100A4, ANKRD12, SIK1, CD7, PER1, FOS, DPP4, PFN1, HSPA5, TSPAN13, HMGB2, GIMAP8, IRF2BPL, DDX3X, METTL21A, DNAJA1, SRSF6, ITGB7, PSMA7, GNPNAT1, LY6E, KLRB1, IRF8, ZNF184, ITGB1, IKZF2, ARL5B, SATB1, TMEM123, ATF3, ARPC5, ZFAND5, IL2RA, CCR6, GADD45B, PSMB9, DUSP2, MACF1, PIK3R1, TMSB4X, COTL1, IL16, MYC, CAP1, CD226, SLC4A7, IL6ST, KLF10, PERP, IL7R, ITK, UCP2, CD96, NR1D2, IER2, GMFG, ZBTB16, SS18L2, ELF1, SMC4, UBL5, IER5, GZMA, SQSTM1, CSRNP1, MYADM, RHOF, EGR2, NR4A1, MAP3K8, RGS2, HIF1A, BCL2A1, PARP8, ID2, CTSW, IDH2, THY1, PIM3, LST1, KLRC1, SH2D2A, NR4A3, SRSF2, GNLY, STMN1, ACTR3, TUBB, BRD2, ZFP36L2, HINT1, NUCB2, RASSF2, PMAIP1, TMSB10, ZFP36, NFKBIZ, CLINT1, ACTG1, TGFBR3, STAT4, NDUFV2, BHLHE40, G3BP2, LIMS1, REL, ARID5B, SKIL, FGL2, LAT, SRSF5, BTG2, ACTB, CAPZB, ITGA4, IFI27L2, CD5, PSMB8, EGR1, NUCKS1, CD2, TNFAIP3, TMPO, ITGB2, CDKN1A, LMNA, ANXA2, DUSP5, NFKBIA, IL2RB, ELL2, PTP4A2, CD28, ANXA6, PLAC8, IL18RAP, NIBAN1, PRDX1, GPR183, SH3BGRL3, FOSL2, EIF1, NR4A2, MYH9, CALM3, ABRACL, TMEM71, TIGIT, FYB1, GPR65, CTLA4, TNF, KLRF1, CMC1, LIME1, LRRC8C, DBI, FLNA, TUBA4A, IL18R1, NABP1, STK17B, RESF1, CREM, SERTAD1, UBE2S, ITGA1, FOSB, GTF3C1, TGFB1, DUSP1, YWHAQ, RPL39, SLAMF6, ICAM1, CCNL1, CENPF, ADGRE5, KLRG1, ID3, CCR7, RGS16, ZC3H12A, GIMAP7, HSP90AB1, ARPC1B

Column: mmc5.xlsx-Cytotoxic_C3-Gene_ID
Genes (486): NUFIP1, DSTN, CD3E, BTG2, SRSF7, AREG, ARPP19, TMEM59, GNAI2, CSF2, ICAM1, DDX3X, GTF2H5, YPEL5, THY1, SRSF2, NDUFA12, TMF1, SKAP2, TOB1, NCR1, TRAM1, HINT1, NCOR1, ITGA1, RBBP8, IL12RB2, GIMAP7, XCL1, CAPN2, ARL6IP5, GADD45GIP1, TMEM160, CLIP1, RASGRP1, DNAJA1, ANXA6, CD4, GIMAP8, MYC, BRD2, CCL5, REL, CORO1A, TUBB, ILF3, PIK3AP1, RGS16, CAMK4, DDX5, GNA15, RABGAP1L, GLIPR1, ROMO1, PLGRKT, ATP5F1E, KMT2E, HINT3, CD69, CD28, ATF3, ZFP36, TNFAIP3, PTPN12, PLCG2, ABLIM1, CYTH1, TC2N, EML4, MIDEAS, ADA, TXNIP, TXK, MT-ND3, METTL21A, ARPC1B, KLF3, BCL11B, ARHGDIB, JUNB, PPP1CC, HNRNPLL, IPCEF1, GNPNAT1, PSMA7, CHD4, CASP3, IFRD1, DUSP16, GPR65, ABCB1, GPSM3, MAP1LC3B, CCR6, TMEM154, RAC2, CCNL1, CD7, AIM2, CAST, ATP5PD, CD226, CCND2, ARPC5, EVI2B, SYTL2, SERP1, ITK, CTLA4, IRAG2, CASP8AP2, RTN3, AHNAK, EIF1, CD8B, MAPK6, CDKN1B, DENND2D, CD6, FYB1, S1PR4, TUBA4A, CMC1, PAG1, IL2RB, ABRACL, ICOS, LNPEP, PDGFD, FOSB, GZMB, KLF10, ATF4, CCR5, BCL2A1, SKIL, DGKA, EVI2A, EIF4G2, NFKBIA, CWC15, IRAK2, IL7R, IKZF1, PRDM1, HSP90AB1, PMAIP1, TYROBP, DAPK2, OPTN, IL4R, CD3G, RANBP1, OST4, TMPO, CD2AP, JARID2, RGS2, VAV3, EZR, ARID5A, BST2, LIMS1, GRAP2, CTSW, SPOCK2, TOMM20, RPS27L, RESF1, EED, ST6GAL1, KIAA0040, VOPP1, CENPF, EGR1, DIAPH1, CCDC50, CD247, USP36, PSMB8, SMC3, SRSF6, MRFAP1, CSRNP1, THEMIS, BIRC2, ADGRE5, PSIP1, DDIT4, BLOC1S2, CD164, ATF7IP, KLRK1, IFITM1, IRF1, CMTM6, KIF5B, LRIG1, CAP1, TPI1, ARRDC3, KLRB1, ZNF267, UCP2, DLL1, PURB, RORA, GPX4, FKBP5, CLEC2D, ANKFY1, STMN1, BEX1, SMCHD1, TIPARP, CD8A, ENO1, MRPS6, PIM3, METRNL, PER1, ATP5MK, CYFIP2, TRIM44, AHR, CNIH1, LAT, NFE2L2, SH3KBP1, CALM3, ATP2B4, RRAD, TBC1D10C, TRAPPC10, NCBP2, NOP10, GPI, TOX2, SLAMF1, S1PR1, STARD3NL, SELENOS, NR4A3, HMGB2, BCL2L11, TAGLN2, RAC1, ARL6IP1, CDK2AP2, DBF4, GALNT7, HEBP2, ZBTB38, FCER1G, NDUFS5, HECA, HMGCS1, ZFAND5, ANKRD12, ARHGAP30, ISG20, ID2, KLRC1, RHOC, ARF4, ITGB2, TMED3, AP1S2, ITM2B, FOS, FOSL2, DBI, SIK1, MZT2B, PRSS57, SRI, CDKN1A, TSPAN2, ITGAX, TRMT10C, SMC4, STARD4, MRPL11, LAPTM5, NSD3, PTPRC, APOBEC3H, TALDO1, IRF2BPL, TMEM263, GTF3C1, BATF, LCP1, LMNA, S100A11, EIF4A1, GADD45B, CYSLTR1, MIS12, TSPYL1, GNLY, CCDC107, COPS6, GIMAP6, TERF2IP, CD52, JUND, KBTBD2, ATP5MG, NFKBIZ, MFHAS1, SYNE2, SRSF5, ITGAD, LIF, KLRD1, HSPA5, IRF8, OSTF1, SUB1, TRAF3IP3, WNK1, PPP1R10, N4BP2L1, KDM6B, PPIB, AKAP5, SERBP1, BLTP1, NFKBID, BIRC3, PTP4A2, FAM3C, TRAF1, CD48, KCNA3, USP1, ANXA2, COTL1, RHOA, EGR2, EGR3, VDAC3, UBL5, PPP1CB, JAKMIP1, SERTAD1, MAP3K8, PDE4D, FAM43A, SH3BGRL3, IFI27L2, CCL3, IKZF2, CD84, SAMD9, OTULIN, ARID5B, CCNG2, CD44, AP2M1, RASGEF1B, RALGDS, ARPC3, CD3D, VPS37B, GAPDHS, CCDC167, UAP1, CD83, ITGB1, SEMA4C, NR4A2, PTP4A1, GTF2A1, ETS2, FLNA, BLOC1S1, RIPOR2, ARL5A, PLAC8, GAPDH, YWHAB, VEGFA, NR4A1, ZFP36L2, S100A4, SYK, CLIC5, GSN, GMFG, CPD, ANKRD11, NFKB1, CTNNB1, IL18R1, STX11, PTGER4, GNG2, JUN, USO1, LAT2, TNFRSF18, TCIRG1, SORL1, PMEPA1, ARL5B, COPS9, PPP1R15A, TMSB10, NUCB2, IER2, YWHAQ, ITGA4, NDUFB1, PA2G4, ZBTB10, TMEM50A, COMMD7, CDC14A, B3GNT7, SLA2, DHX9, ITM2C, RPN2, TNFRSF1B, LUC7L3, LTB, PRKAR1A, TMEM71, KLRF1, ZFP36L1, GZMM, JMY, RCSD1, REST, HCST, TAMALIN, FOXO1, GABARAP, CD2, ELL2, SRSF3, EPB41, TIGIT, S100A10, CRTAM, ZNF331, EID1, ZNF24, APOL2, TCF7, IL2RA, GPRIN3, RNF149, IER5, ELOB, ANP32B, MAP4, BHLHE40, ZC3HAV1, SQSTM1, ZC3H12A, H3-3B, SKAP1, GPR183, ADD3, TPM3, JTB, MYH9, OPLAH, DUSP1, DUSP2, STK17A, DPP4, GPR171, CD5, JPT1, BCAT1, MAFF, NOSIP, LIME1, NDUFB10, MYLIP, CAPZB, MS4A1

Column: mmc5.xlsx-Cytotoxic_C4-Gene_ID
Genes (295): ITGAL, RPLP0, RBPJ, DENND2D, GPR65, PPP1CC, CAST, NUP50, DMAC1, RPS19, SPN, DUSP4, CASP10, PTGER4, DDT, KLRC1, DNAJB1, BIN2, LTB, TUBA1A, GPR183, FXYD5, CNN2, GPX4, ICOS, APOL2, VIM, S100A10, HEG1, TIGIT, ZEB1, IQGAP2, CD38, NFKBIZ, PTBP3, TSPAN2, ITGA4, PECAM1, IFI27, CD2, RAP1A, HCST, RAB11FIP1, NUCB2, RASA3, ARL3, LYST, IL18, CEMIP2, MCOLN2, KLRD1, GZMM, VPS37B, LGALS1, PTPN4, EMP3, UBE2D3, RACK1, RPL22L1, CAPN2, MPP7, RPL10A, KAT6B, SLA, RPLP1, CLEC12A, PRDX1, DUSP16, FCMR, SYTL2, MADD, ZEB2, SLC25A4, PRF1, SYNE2, SLA2, FKBP5, TMEM154, CD8A, S100A4, STAT1, RPS9, EEIG1, GZMA, RPL22, FOS, SNRK, EEF1B2, STK17B, CCR6, RIPOR2, IL7, GDE1, CD48, PSMA7, RAB27A, KLRG1, FLNA, RAP1B, GPRIN3, GPR141, TMPO, EZR, SPOCK2, STMN1, EFHD2, IL7R, GNA13, LYAR, TCF7, MT-ATP6, PDE4B, G3BP2, NFKBIA, FURIN, GIMAP7, TMEM181, INPP4A, SPATA13, ITGB1, PITPNC1, MIF, GZMH, CLDND1, CD84, ST6GAL1, TGFBR3, GALM, RGS2, HSP90B1, TTC3, PMEPA1, SAMSN1, OSBPL8, CCL5, PPP1R12A, LMO4, ENPP4, NABP1, NAP1L1, SYNE1, CST7, JUN, CPD, CD7, MTDH, ENO1, LCP1, TYROBP, EVL, JUNB, ID2, RGS9, COTL1, SYTL3, LST1, ISCA1, MICAL2, SLAMF6, DGKA, BATF, SLC2A3, GLIPR2, FAM107B, FAM53B, PLAAT4, ST3GAL1, CD3G, PREX1, NACA, ATP2B4, GTF3C1, CENPF, MTHFD2, CD69, CMC1, MT-CO2, TSPAN32, REEP5, ZFP36, CX3CR1, IL2RB, TNFAIP3, TNFRSF25, CCNL1, ETS2, NR3C1, PDCD4, MT-ND1, CD226, ANXA1, RNF149, CD28, RPS15A, PLAC8, CYFIP2, NAAA, IL2RA, CTLA4, CLIC5, SSR4, NKG7, DUSP5, EML4, TMEM123, TNFSF10, ARL6IP5, RNF213, GADD45A, SERPINA1, PKM, HNRNPLL, UBL3, SLC35E1, NIBAN1, DIAPH1, ISG15, CDC42SE1, ACTG1, KLF3, GAPDH, DOCK2, CD82, OXSR1, TFRC, RAPGEF2, ZFP36L2, ITGA6, ITGB2, ARRDC3, PABPC1, ARHGEF3, KIAA0040, ITGA1, GLIPR1, ATP2B1, DOCK11, STK38, DPP4, PXN, RPS8, ELOVL5, FGFBP2, IL6ST, PPP3CA, SLAMF1, GZMB, SATB1, TPI1, PTTG1IP, ANXA2, MYADM, ABRACL, RNF11, KLRF1, RAP2B, ADIPOR2, PAG1, AHNAK, SLC25A5, FBXW7, PARP8, EGLN3, DNAJC1, PGK1, AP1S2, IFI6, TMEM50A, ZBTB38, VPS13C, FOSL2, MT-CO3, TNF, GZMK, RGS16, TGFB1, ARL5B, FAR1, RAPGEF6, PDE4D, KLRB1, HIF1A, PFN1, SKIL, FOSB, BIRC3, IDS, GATA3, SLAMF7, RUNX2, OTULINL, DHRS7, BTG1, KLRK1, GMFG

Column: mmc5.xlsx-Cytotoxic_C5-Gene_ID
Genes (170): SMARCE1, HIVEP2, MYADM, ARL3, PLPP5, ARPC1B, PIK3R1, HMGB2, RPL39, DAPK2, IRAG2, CD84, CCR5, MIF, CD8A, ACTG1, CD38, DNAJC1, IVNS1ABP, ARHGAP9, RGS1, ITM2C, CTSW, ST3GAL5, TOX, TENT5C, ARID5B, BEX1, YPEL5, MTHFD2, MACF1, JUNB, CCDC167, IL2RA, IER2, ABRACL, CLIC5, RAB11FIP1, APOBEC3H, ENO1, TAGAP, GZMM, GPR183, E2F3, SLAMF1, SPOCK2, DPP4, RBM38, ST3GAL1, TNFRSF25, BCL2A1, CLDND1, ELL2, TNF, S100A4, TUBB, WNK1, PMAIP1, CD74, CAPG, RGS16, CD69, JUN, CD226, TYROBP, SLAMF7, BCAT1, CD27, IPCEF1, CCR6, RRN3, OTULINL, NFKBIA, RBPJ, KLF6, LTB, ITGB1, ATXN7, RORA, SAMSN1, IL4R, KLRC1, ARAP2, NFKBIZ, HOPX, CD44, GNLY, ARL5B, SATB1, CXCR4, PFN1, HMGB1, RSRC1, LCP1, BHLHE40, ITCH, SMAD7, CTLA4, BIRC3, PABPC1, UCP2, ERN1, TMEM123, IL6ST, SH3BGRL3, CD8B, HEXIM1, KLRF1, MAPK1, FURIN, DBI, HCST, SLAMF6, GAPDH, ETS1, EOMES, PERP, IL7R, SLA, BATF, YWHAQ, TFRC, DUSP16, CMTM6, TSC22D3, APOBEC3C, TPI1, CD96, SLC2A3, STMN1, ATF4, COTL1, PKM, PPP1R15A, LYAR, KLRG1, CD4, FCMR, TGFBR3, RGS2, CST7, DHRS7, HIF1A, EMB, LYST, PRF1, GZMK, CCL5, SYTL2, CFL1, CDC14A, LST1, CD164, CD7, TIGIT, CIB1, PTBP3, DNAJB1, FGL2, TRAF1, APOBEC3F, CRTAM, TUBA4A, ETS2, EED, IFNG, GABARAPL1, CMC1, SH2D1A, SPINK2

Column: mmc5.xlsx-Cytotoxic_C6-Gene_ID
Genes (96): JAK1, SERPINB9, FTH1, P4HB, PTBP3, EIF4G2, S100A4, ANP32E, NKG7, PRKAR1A, PFN1, RHOA, RASSF5, GZMK, KLRF1, KLRC1, RGS9, LY6E, RPS6, ID2, GZMH, COPS9, NUCB1, TMPO, NFKBIA, HTATSF1, ACTG1, TBC1D10C, POLR2D, CORO1A, TPI1, KLRD1, TUBA1B, STX16, DUSP5, BCL2A1, PLAC8, ROCK1, STMN1, APOL2, CCNL1, MT-ATP6, BHLHE40, ADA, SRRM2, MIER1, TMEM263, TYROBP, GZMA, GZMB, IER2, KMT2E, GLIPR2, COTL1, KIF5B, RORA, GPR183, ARL5B, PRF1, NFKBIZ, RPL3, HIF1A, FURIN, SF3B6, HSP90AB1, HIGD2A, GNLY, OSBPL8, CHCHD1, ANP32B, IDH2, GAPDH, RPS27A, DNAJC1, CD6, EIF5A, HOPX, TMEM230, SLU7, HNRNPA2B1, POLE4, ADGRE5, CCL5, DRAP1, IL2RA, PDE4D, MAGT1, GADD45B, RGS2, FCMR, CFL1, ELK3, RGS16, EPSTI1, APEX1, PPP1R15A

Column: mmc5.xlsx-Stem-like-Gene_ID
Genes (375): RPL9, GZMA, UBB, SPCS1, GPR183, PFN1, RPS28, ARAP2, CD28, ANKFY1, CD52, TNFSF10, CD69, PRF1, MPP7, TPI1, IFITM1, HSPA8, RPS16, EEF1B2, JUNB, CKS2, TUBB, PLK2, ARF6, RPS3, RACK1, HEG1, XBP1, LCP1, IL6R, TNFRSF1B, TFRC, MT-CO2, CALR, GNLY, NEK7, SEMA4D, KLRD1, RPLP1, KLRF1, CCL5, DNAJC1, ITGA6, STAT1, TMEM123, NFKBIA, PPP1CA, RPL27A, MTHFD2, CMC1, CAMK4, LY6E, CD2, DYNLL1, IFI27, SERPINB9, IDH2, RPS8, LYST, ACTB, RPS10, CAPZB, IFI27L2, CLIC1, EMB, BCL2L11, RPL18, HOPX, OPTN, ABLIM1, ARID5B, CST7, STK17B, TSC22D3, RPL30, RGS1, KAT2B, DUSP5, STMN1, TLK1, PDCD4, RPS7, DNAJB1, PTBP3, TXNIP, MSN, NEDD8, ETS2, IFI6, TMEM59, PSMA4, CD96, CORO1A, REEP5, TIGIT, ARL6IP1, FUOM, BST2, CANX, PPP1CC, VOPP1, ACTR2, MAPK1, PDIA3, CTSL, APOBEC3H, RAC2, CLIC5, SH2D1A, SARAF, ITGAL, ETF1, RGS9, IL10RA, PRKCH, CFL1, CTSA, CLEC2B, RPS14, PTPN22, GZMH, NKG7, WNK1, EFHD2, SPOCK2, CPD, CALM3, HCST, RPL27, SYTL3, LGALS1, ARPC5L, APOBEC3C, CBLB, SERBP1, RASSF5, GAPDH, HMGB2, RPLP0, REL, NFKBIZ, CD8A, SEC11C, HSPH1, STX11, TNF, MCOLN2, TPM3, RPS23, DBI, RPL32, MICAL2, B4GALT1, ACTN4, SH2D2A, HMGB1, IL6ST, ANKRD12, RNF213, RPL7, CAP1, RPS3A, BHLHE40, IRF4, RPS27, CD4, FOSB, SAMSN1, SLA, DGKA, ARPC5, RUNX3, NIBAN1, MRPS6, CDKN1B, VCP, LASP1, GADD45B, PPP1R15A, ISG15, CLEC2D, PSME2, CD8B, EED, MXD1, ADSL, TMEM50A, TYROBP, CYRIB, LST1, RPL13A, SMARCE1, TMEM263, PRDX1, NABP1, AP3M2, BCL2A1, PSMB10, IGF2R, CCDC69, RPL3, HNRNPA2B1, PABPC1, PLAAT4, CBX3, PELI1, ITGB1, PIK3R1, MIF, SQSTM1, TAX1BP1, GZMK, GTF3C1, CAPZA1, TRIB2, RGS16, ENO1, CD7, ATP5MG, TUBA1B, RPS21, DAPK2, PSMB9, LEF1, SLAMF7, SELL, RPS27A, RPS5, SLA2, PTGER4, NACA, GZMM, EGLN3, SLC2A3, PAOX, PTTG1IP, ARPC4, MOB1A, RPL13, PREX1, RPL14, TANK, FLNA, TCF7, IFNG, PSMA5, IL2RA, ID2, GIMAP4, CD44, S100A10, CCR5, PPP3CA, CYTH1, RPL10A, PKM, DR1, CCR7, COTL1, ADGRE5, FGL2, RPL4, ITM2C, S1PR1, S100A4, IL7R, NAP1L1, HSP90AB1, RAN, GPCPD1, KLRB1, EEF1G, RPS13, IL2RG, RHOC, GNAI2, SH3BGRL3, KLRC1, PDIA6, RPL31, RAB27A, FOS, PECAM1, RPS25, CENPF, RPL10, DMAC1, TGFB1, ANXA6, ST6GAL1, SPTBN1, FAR1, PERP, YWHAQ, RPL22, RCAN3, EEF2, RPL38, ARRB2, RPS15A, FURIN, IRAG2, ARPC3, NDUFV2, LMNB1, ADA, CYSLTR1, CHD4, GZMB, HNRNPF, NDUFB2, FOXP1, BCL11B, PARP8, APOL2, TNFAIP3, F2R, CR1, ELOB, IRF1, ITGB2, ZFP36, PTPN4, RPL22L1, MBNL1, SMC4, PSMA7, PPP1R12A, RPLP2, APOBEC3G, BCAT1, DPEP2, FRMD4B, TAP1, RPL11, FCMR, ACTG1, OTULIN, FKBP5, ICAM2, ZC3H12A, ADD3, RPL5, CMTM6, SRI, IDS, NR4A3, HNRNPR, SEC62, ENPP4, TGFBR3, HSP90B1, RPL6, PSMB8, KLRK1, ERH, ZFP36L2, CD3G, RAP1B, ACTR3, RPS19, RPS20, LSP1, CRTAM, TMEM181, RPS12, IER2, SMAD7, HSP90AA1, CD38, SPINK2, USP36, AHR, RAPGEF6

Column: mmc5.xlsx-Treg-Gene_ID
Genes (404): TCEA1, PPP1R12A, ARL3, FOXO1, PHTF2, TFRC, JUN, CD48, TNFRSF18, RNF149, IRF6, CD3D, ZNF184, S100A10, JUNB, SDC4, LAT2, IL2RB, TAGAP, CD44, SYTL2, NFKBIA, TSPAN5, DPP4, GEM, ARL6IP5, HDAC9, HMGB2, CACYBP, LCP1, BCAT1, AHNAK, MAPRE2, RAP1A, HCST, CUTA, RORA, CDC37L1, TCF7, ARL6IP1, DAPK2, SREBF2, SPOPL, MCOLN2, ZNF331, VAMP8, REL, TNFRSF25, FLNA, IQGAP2, TNFRSF9, HRH2, GABPB1, FYB1, LGALS1, MYCBP2, RTKN2, ETV3, NEK7, TGFBR2, GIPC2, BATF, GPRIN3, TRAF1, TOMM7, OSTF1, DOCK11, MT-CO2, ICOS, STX11, CST7, IRAK3, MAPK1, YWHAQ, NPTN, SKIL, ATP2B4, PIK3R1, SMAD7, OPTN, ACP5, TOB2, ANKRD44, KAT2B, MLEC, NFKBIZ, THEMIS, BIN2, CD3G, CREM, TXNDC11, ZNF281, EIF4G2, IFNG, GPC1, UNC119, GZMM, GRK3, INPP5F, ISG20, BIRC3, IL2RG, TNIP2, ITGAE, RABGAP1L, TNF, RPL22L1, SMAP2, NKG7, PTPN22, TNFRSF4, CRTAM, CHD2, KCNA3, SLAMF7, RASSF1, STK26, KMT2C, TRPS1, GPX4, HOPX, KLRK1, SUCLG2, RHBDD2, IRAG2, IL27RA, PMEPA1, ADTRP, NR1D2, RAB5A, TGFB1, TOX, CTSB, FOS, GPR65, DDIT4, FAM53B, RNF19B, USP1, TMEM71, RGS1, CD96, ID3, RPA3, SPOCK2, CD38, EVL, TNFAIP3, TRAF3, SEMA4D, PHACTR2, OTUD5, SRGN, SDF4, LST1, SPATS2L, SPINK2, SNX14, OTULINL, SEC62, KLF3, GOLGA4, PIM3, NFATC2, COTL1, CKS2, GLIPR1, SMS, CD28, MTSS1, SYNE1, NFATC3, RHEB, GZMK, CD8A, ARID5B, CORO1B, CD27, DMAC1, RILPL2, ICA1, HINT1, DYNLT1, PTGER4, LPXN, IKZF4, IFI27, SLAMF1, ARPC1B, NAA15, IL12RB2, PTPN4, GALNT11, IL33R, IKZF1, CGA, IL1R1, DBI, BRD2, SYNGR2, PRRC2B, BHLHE40, CCL5, PHF21A, IL2RA, CTSW, TGFBR3, PELI1, DHRS7, SAT1, AHR, ID2, PPP3CA, DNAJB4, PDK1, GLCCI1, IL6ST, NCOA3, CSGALNACT2, GZMB, FOXP3, CLIC5, NDFIP2, IRF1, FURIN, COPRS, CCND2, HERC1, LDLRAD4, ORMDL3, GTF3C1, SQSTM1, BTG2, RAB11FIP1, CMTM6, ARL5B, CD9, CCDC167, MSN, LRRC8C, CD8B, CAPZB, TNFRSF1B, MPP7, WIPF1, DYRK2, IL18RAP, YBX1, HEG1, PRF1, RNF213, CD226, EPHB6, HIVEP1, KLRB1, RBM17, IRS2, EID1, IDS, EVI2B, TPH1, VIM, SLC9A9, CMC1, LIME1, AHI1, IFI6, CCDC82, RBPJ, SRSF7, KLRC1, SRPK2, PLAAT4, ITGA1, CD7, RUNX3, KLRF1, PSIP1, EMB, TIAM1, GIMAP8, ZC3H12D, ERN1, GZMH, ENTPD1, PLAC8, PRKX, EMP3, FOSL2, GABARAPL1, SNX9, TRA2A, GATA3, LY96, USP12, HSPA8, TENT5C, ETS2, IGFLR1, LGALS3, PRSS57, CD69, CLDND1, RHOH, GLIPR2, UBA52, FAR1, TIFA, TYROBP, RIPOR2, NUCB2, CD2, GNG2, PARP8, PECAM1, TNIP1, EGLN3, PTTG1, ISCU, CD6, GABARAPL2, CFLAR, CCR5, RALA, DUSP16, DUSP4, MSI2, CENPF, LYST, PARK7, PIP4K2A, IL7R, RGS2, FAS, EVI2A, MALT1, GRAP2, IL18R1, UTP25, TMSB10, TESC, ITK, RAB9A, CTSL, CD3E, KLF6, CAMK4, SPAG9, PDCD4, ANXA1, KLRD1, SLAMF6, TMEM263, CDKN1B, TIGIT, IPCEF1, ATXN7, ITGB1, BCL2A1, HIF1A, NFE2L2, HMGB1, TMSB4X, STX7, PTPN7, GZMA, SOS1, IER2, SNRK, IL7, CD82, TUBA4A, KLF12, RPS27L, CD4, SCML4, AK3, UBC, PAG1, AGGF1, RAB27A, LYAR, MYADM, MRPL32, PRXL2A, IKZF2, INPP4A, ARHGAP45, CXCR4, STARD4, MTHFD2, RGS16, AKAP5, S1PR1, PRDX1, TUBA1B, FOSB, AKIRIN2, VAMP3, IL1R2, EML4, CTLA4, ADGRE5, LBH

Column: mmc5.xlsx-IFNresponsive-Gene_ID
Genes (236): GZMH, ERAP2, EIF5A, TNFSF10, IFIT1, SP100, PFN1, MIF, GTF3C1, TRANK1, GPX4, TRIM22, CENPF, KLRD1, CD69, KLRF1, CPD, STX17, PSMA7, DGKA, EIF2AK2, DAPP1, GIMAP6, ZNF451, MT-CO2, IRF2, ACTG1, MT-ATP6, COTL1, ITGB2, USP18, PTGER4, HERC6, TIGIT, ZNFX1, TAP1, IFITM1, NT5C3A, PML, ITGA6, SHISA5, TRAFD1, NABP1, DBI, PLAAT4, RABGAP1L, CTSS, SYNE2, CALR, OASL, ATP5MF, GZMA, PMAIP1, IFI27, GZMM, GAPDH, SH3BGRL3, NUCKS1, CAPZB, SP140L, PLAC8, S100A4, ITM2B, RGS1, LGALS1, IFIT3, DDX60, LY6E, MPZL1, MTHFD2, KLRC1, TANK, DR1, DDX60L, PIK3R1, HSP90B1, TRIM25, CYSLTR1, IL7R, CGAS, IFIT5, PNPT1, NDUFB1, CNP, LCP1, SAMD9, PSMB9, BST2, FGL2, TMEM123, TRIM5, HNRNPU, IFI44L, BHLHE40, SAMSN1, IFIH1, UBE2L6, AHNAK, CCL5, JAK2, JUN, PI4K2B, GNLY, LNPEP, OAS2, DDX3X, MX1, NR3C1, IRF1, TNFSF13B, GPBP1, TGFBR3, GZMB, JUNB, CARD19, TAGLN2, SAMHD1, TUT7, ZC3HAV1, EPSTI1, IRF9, SUMO3, SAT1, AFF1, RGS9, GPR183, SP110, STAT1, SLFN5, TPI1, SPN, ZNF267, SMC4, IL2RA, ISG20, NBN, APOL6, CD8A, TRIM38, SASH3, FOS, ADGRE5, PARP9, RPL39, EFR3A, IFNG, PARP12, NDFIP1, LGALS8, NMI, NUB1, PRKCH, PKM, XAF1, RSAD2, HELZ2, ADAR, CXCL10, OAS3, TUBA1B, HMGB2, IFI16, RHOA, XRN1, SPINK2, CMPK2, ACTB, ZCCHC2, RPL26, SMCHD1, HCST, GIMAP7, TXNIP, CD164, ZBP1, N4BP1, ANP32B, IFI6, RIGI, RNF213, TUBB, KPNB1, EHD4, PSMB8, SAMD9L, PSMB10, CD52, CST7, CMC1, ELF1, ARAP2, ISG15, TYROBP, PARP14, CMTR1, IFI44, SLC38A5, HOPX, HERC5, PTMA, NKG7, STAT2, LAP3, OAS1, PHF11, CHMP5, CASP1, YWHAQ, CARD16, MX2, IRF7, ICOS, CD47, CTSL, CRIP1, TMPO, SS18L2, SPATS2L, KLRB1, CRTAM, DTX3L, APOBEC3H, LGALS3BP, STMN1, IPCEF1, ZFP36, IFIT2, GBP2, DHX58, PRF1, TRIM14, APOL2, CLDND1, SLFN12L, HMGB1, IFI35

Column: mmc5.xlsx-SRRM2-Gene_ID
Genes (1187): RC3H1, AKIRIN1, DIAPH1, UBR2, RPL22, PLXNC1, BRD1, TIGIT, WWP1, RSF1, RPL24, DGKA, LBH, ARAP2, HSPA8, EEF2, STAG2, TAX1BP1, SKP1, PHF21A, SPEN, CCNT1, RPS28, GPRIN3, TMEM50A, UBE2L3, ATP5F1A, TMEM59, RALGAPB, MTIF2, CCNT2, SHOC2, ERH, MT-ND4, TMEM259, FAU, RNF19A, RASAL3, CDK17, SON, COPS5, CD52, TPI1, SRI, KLRD1, UBC, LUC7L3, PIK3CD, TIMM17A, SLK, COPA, SRSF4, RPL5, HIVEP2, SH3BGRL3, SMIM7, PTP4A2, ITGA4, RLIM, ARIH1, MACF1, S100A6, CFAP92, SLCO3A1, GALNT1, ATP5PF, NXF1, NSD1, TMEM243, MPC2, RPS17, ATP5F1E, BDP1, RAP1B, RAN, TMEM131, SLAMF6, IFITM1, PLAC8, SSH2, DNAJC19, POLR2D, AGPS, ANKFY1, U2SURP, MYO5A, EIF5B, ROMO1, NONO, KTN1, PSME2, ARL2BP, SMG7, CFL1, PCNT, AP3B1, SLC16A3, KDM5A, DYRK2, LPIN1, NSD3, ACTG1, PCF11, PRRC2B, STX17, RPL11, ECPAS, NCOR1, MYO9B, CD3E, TOB1, SUPT5H, BANF1, MYCBP2, EEF1D, ARID1A, TMEM14C, RTF1, KLRF1, UBR3, NDUFB2, CHD9, EDEM1, CORO1A, GNLY, PDS5A, DOCK8, MAP4K4, AKAP17A, RPS11, HNRNPU, TPM2, HNRNPH1, RPS3, DOCK11, PSMB2, PSMA7, IKZF1, SPCS1, IFI27, SAFB2, MYSM1, PRKCQ, RPS4X, MRPL22, DHX36, BATF, RPS21, ZNF148, RPL38, KIDINS220, RPL13, NAP1L4, MIA2, MYH9, SUN2, NCOA3, TMEM230, CD27, JMJD1C, SUSD6, FAM13B, NDUFS5, RPL13A, GRK2, ARHGDIA, PPP1R10, SENP6, PLCG1, DDX39B, SIGIRR, NDUFB1, CLIP1, LAPTM5, AKT3, TNRC6A, NKG7, RPL4, DIDO1, CMTM6, CEP162, DYNLRB1, RNF145, RPL18A, GLIPR2, NOP10, RICTOR, ITGAL, GSTP1, PSMA6, NUDT21, APOBEC3C, DDX46, RPS26, MRPL51, TLN1, RBPJ, MT-CYB, RNMT, RLF, GPR171, PSMB8, RBX1, ZNF585A, NDUFA3, PRPF8, EPS15, LPAR6, S100A4, JUND, ZC3H11A, RANBP2, LFNG, RWDD1, RPL30, NDUFA7, TRANK1, ATP6V1G1, STT3B, RPL6, USP8, RPS14, PRKDC, VMP1, PSME4, DGKZ, ADGRE5, RPL9, UBE2N, PPIL4, NDUFB10, ARHGAP26, PARP14, TOMM7, DDX42, NAA35, ZC3H15, HBP1, ZNF638, RORA, XRN1, LST1, SRSF6, FTL, KRIT1, SUMO3, TNPO1, CSPP1, EEA1, TRIM22, SETX, RPL10A, BTN3A1, BUD23, BLOC1S1, RPS20, MIF, EP400, RNPC3, CCAR1, ISG20, SUB1, SPINK2, USP9X, CLIC1, GDI2, TRPS1, TMEM263, NDUFB7, CD6, SEC11C, RAC2, HOPX, PSMB6, GADD45GIP1, NRBF2, EEF1G, PRPF6, GLIPR1, SHISA5, ARID2, CEP120, GLS, GNA13, CSNK1G2, PHIP, PRP4K, DDX24, SNRPD1, INO80D, FUS, TRIP11, SMARCA4, GZMA, AKAP9, MT-ND3, ITK, CLK1, REST, TYROBP, ARFGAP2, RPS16, RFC1, RPL36AL, INPP5D, CERT1, ARHGAP9, ATP5F1C, USP36, CENPF, CDK5RAP2, PARP8, MED13L, BAZ1A, DDT, USP24, EPC2, POLR1H, ZEB2, SRSF11, HMGN1, ATP5MG, ITGA1, DSTN, OGA, ZFC3H1, TMSB4X, SMIM19, RAD50, DHX29, RAPGEF6, DDX6, NFKBIA, THRAP3, ATP13A1, LRRFIP1, ERN1, WAPL, ITGA6, NDUFA1, GTF2H5, ACTN4, DIP2B, DOCK10, GSTK1, CAP1, PJA2, ENTPD4, NKTR, HNRNPLL, ATAD2B, YWHAZ, USP16, RESF1, JAK2, PIP4K2A, ZMYM2, TAF1D, MYDGF, NPM1, SH3KBP1, CKS2, CD8B, ISG15, TRRAP, RABGAP1L, THOC2, SAMD9, CD3G, IL7R, TUT7, NLRC5, TASOR2, GNAI2, HSPH1, PHF14, STK17B, RIF1, ZFP91, RASGRP1, ACAP1, SNRPD2, CDK13, PDE7A, OGT, ZMYM5, DNAJB14, FANCM, ITPR3, KIF5B, DICER1, HSPA5, NCOA2, BTAF1, RPL32, STRN, HMGB2, ADAM23, CALR, STAT4, UBE2D3, MKNK2, APC, CHD3, CDK12, CACYBP, POLR2F, FRYL, USP15, ATRX, PRPF38B, MSL3, ATP10A, RALGAPA1, ARGLU1, VPS13A, ANXA2, KLRC1, ZFP36L1, TOP2B, ITPR2, ACIN1, PFN1, ROCK1, DPM1, NDUFA12, TARDBP, CDC5L, SP100, RPS23, TPP2, TSPOAP1, KAT6A, MADD, NUP153, RPS7, TACC1, RPL37A, PPP6R3, RPS25, RPL3, RPS15A, BIRC6, SECISBP2, EIF3H, RUNX2, GABARAPL2, TOMM20, SLIRP, USP7, SMC6, PCNX1, TAF1, KIAA1143, CAST, CD81, HSP90AB1, PAXBP1, MAP3K5, ELMO1, SRP14, R3HDM2, RPS2, UXS1, ZNF267, PTPN1, RPS12, RPS3A, TASOR, OAZ1, RBBP6, TAF15, CDC42, COTL1, GPX4, EEF1A1, GNL3, DDX60, RBM27, SENP7, SFT2D1, KMT2C, CWF19L2, CYFIP2, ZNF644, CIAO2B, TNRC6B, UBA7, PHF3, CHD8, SACS, RPS5, WASHC4, RNF213, BAZ1B, OST4, SYNE1, LAGE3, EIF3F, SLC25A5, PHF20L1, SATB1, AKAP13, CEP85L, SREK1, HTT, RPL28, ELOC, TAOK3, CYTH1, FYN, GMIP, SERF2, CHD7, PRRC2C, MGA, INTS6L, RRBP1, RPS29, ATXN7, RPS8, DUSP5, BLTP2, RPL18, CHD2, SP110, ITFG2, ASCC3, PPIB, ATF4, TRMT112, VPS13D, RNF149, SCLT1, C1D, NPEPPS, DENND4A, MAP3K2, SRRM1, YTHDC1, KAT6B, TTC39C, EIF1, STK38, DMTF1, LYST, BTN3A2, BLM, GOLGB1, SAP18, REV3L, STMN1, CALM2, FUBP1, PCED1B, NRIP1, ANKRD17, RBM26, LAMTOR5, LARP7, CNOT1, PPP1R12A, SMC3, PRKCB, ASAP1, NFKBIZ, MGAT5, HELZ, PSENEN, UPF2, CLTC, SIVA1, SNRPD3, USP47, RBM6, PRR14L, STK10, ZNF207, IFIH1, TFRC, LSM3, ID2, TUBA1B, BRWD3, FNDC3A, PUM1, SDHD, DDX3X, NDUFB4, SBNO1, NIN, YAF2, COPS9, SNRPE, ZBTB11, ABRACL, GRB2, SIK1, SPCS2, CRTAM, YPEL5, IVNS1ABP, PITPNM1, DYNLL1, CCL5, SMARCC1, C1QBP, SDHB, EHBP1L1, PNN, MRPL34, RPS18, NFAT5, MRPL32, ESCO1, BAZ2A, SRGN, HELZ2, PTMA, ARPC3, ESF1, SH2D1A, SEC61B, MT-CO2, SLC5A3, KRTCAP2, CBLB, ISCA1, ITSN2, ERBIN, TP53I13, USP48, PEBP1, RPL26, CUL3, N4BP2L2, RPL14, FAM120A, UBR1, ARHGAP4, KIF20B, CAB39, CEP350, ARID4A, SS18L2, RBM39, WNK1, UQCC5, HNRNPA3, PICALM, MAP3K1, POLR1D, USP44, LY6E, KLRB1, DBI, FOSB, RPS10, AHI1, GIGYF2, TLK1, SMAD7, FOSL2, FOS, DMXL1, CREBBP, UBA52, ACTB, TRA2B, ENO2, MRPL13, RB1CC1, PREX1, SFMBT2, STAG1, CEP295, IL10RB, MAGOH, TCF20, LGALS1, ANKRD10, PBRM1, DNAJC2, ADNP, NACA2, CD7, RPL19, RPL23, LUC7L, MRPL33, PLAAT4, SLTM, PPIG, GON4L, ANKRD12, CXCR4, UBR4, NUFIP2, PIKFYVE, SERPINB9, RNF7, RHOA, ZZEF1, CST7, GTF3C6, SOD1, GPR65, SETD1B, HNRNPK, TRAPPC10, POLK, VAV1, BMS1, SORL1, AKNA, AHCTF1, UBA1, MT-ATP6, TPR, SCAF11, SMG1, GAPDH, SEC31A, RPS24, SLMAP, NEMF, HIPK1, SSR3, CASP8AP2, ASH1L, ARHGAP45, SOS2, STK39, MED13, FURIN, TRA2A, PHC3, AHNAK, SRP19, ARF1, PABPC4, MRPS25, SNRNP25, LTN1, GABARAP, RPL10, CHD4, PURB, SNRNP70, HERC6, DHX9, MAN2A1, FAR1, ARPC1B, CNOT6L, TOP1, MTREX, OTULIN, DIAPH2, IGF2R, RPL7, PRKX, KMT2D, USP34, CNBP, CD38, PFDN5, MAPKAPK2, TPM3, CAMK4, CCDC167, SRSF3, S100A10, MLLT6, IFI27L2, TTC14, SLA, B2M, HCST, REEP5, CEP290, NACA, ZMYND8, MTDH, YLPM1, AFF4, RPL22L1, CD46, ILF3, SF1, EXOC1, YY1, NDUFA11, LARS1, GABARAPL1, SUZ12, BCCIP, BRD10, HUWE1, PHF5A, FNBP4, ATP2B4, GRIPAP1, CEP135, URI1, SIK3, RPL37, TCERG1, CCND3, IFI6, RPL15, PHB1, LCP2, MRPS33, KIF21B, CHCHD2, MICOS10, ATP5MK, PLP2, SF3B6, SLC4A7, ANTXR2, RNPEPL1, KLF12, ANKRD11, IWS1, TSPYL2, CEP170, KMT2E, RERE, NDUFB6, PHF1, CREBRF, DDX17, DENND1B, BUD31, ACP1, HYPK, NDUFC2, CTNNB1, RPL39, ITM2B, PRDM2, NDUFA2, RPS6KA3, DDX60L, CREM, RBM5, ANP32E, NFATC2, PHF20, SEC61G, ARHGEF1, RPL35A, FYB1, EWSR1, RBM3, BCL11B, RPL35, PI4K2B, SRP9, PSMB9, TNFRSF25, PSPC1, CASP8, RPL29, WDR70, GOLGA4, EIF5A, RNF19B, UBE3A, WIPF1, CDC14A, PCM1, BICDL1, MT-ND2, MOB2, EMP3, ATP2B1, ARFGEF1, CD3D, ADAM19, TAF7, IPO7, EIF4G3, ATP2A2, ROCK2, CCDC50, PPP1R15A, SLC25A6, WDR3, MALT1, MDM4, BRD9, MAP2K2, FMNL1, ZC3HAV1, NT5C, RAPGEF1, UBL5, SEC63, HOOK3, TTC3, KDM6A, SRRM2, ARB2A, PPM1A, GTF2I, FAM91A1, HSD17B11, SPTAN1, IKBKG, TBL1XR1, CALM1, MYL6, GGNBP2, MRPS18C, COXFA4, BRD4, TMF1, CD48, ARID4B, RPL21, TUBA4A, SETD2, PTAR1, HSP90AA1, ATP11B, PDS5B, TBCA, RPL12, INPP4A, PRRC2A, LEPROTL1, ATG12, RBM25, RPLP0, PSMA3, ZC3H13, SF3B5, ARHGAP15, RPS27A, HIVEP1, STK17A, RASA2, SNU13, BST2, MT-ND5, WAC, ANP32B, RPS6, HERC1, NIPBL, EIF3A, TNIK, STAT3, CHORDC1, NFKB1, BPTF, GPR183, SYNRG, ARFGEF2, NUMA1, NAA20, RPL31, TSC22D2, BOD1L1, LRBA, EP300, KDM6B, KCNA3, AFF1, SPAG9, MT-CO3, BCL2A1, CMC1, CENPC, ZDBF2, RPS9, SAMD9L, RSRC2, CCDC186, PNRC2, GZMH, SCAPER, ANKZF1, ANXA1, ELOB, TMEM258, OTUD4, TRPM7, ACTR3, POMP, DYRK1A, SLC20A1, OSTC, DPM3, SYNE2, UTRN, SOS1, ATP5MC2, ARHGDIB, SLC6A6, PBXIP1, ESYT2, GZMB, SLC12A6, NDUFB9, CYLD, ZNF451, ATP5PB, PTPN22, CD84, MT-ND1, PDIA3, ZFX, SPCS3, UFC1, USP25, DNM2, CELF2, NR2C2, RGL2, TENT5C, PNISR, S100A11, ATP5PO, HNRNPD, ATXN2, SAFB, RPL27, PSMA5, DOCK2, TGFBR2, UBB, KDM7A, GADD45B, SMCHD1, ANKRD44, HECA, SMARCC2, EML4, USF2, TLE3, FNIP1, TRIM33, RSRP1, PRPF40A, ATM, BTG2, BRD7, HECTD1, TRIP12, TGFB1, ATOSA, COPE, SEC11A, NDUFAB1, ADCY7, UBR5, USO1, ZNF292, CHRAC1, EVL, ATP5MF, FLNA, ARPC2, TLK2, RACK1, CNTRL, BZW1, STAT6, RPS27, IQGAP2, TPT1, SP140L, SNRPG, SMC5, BRWD1, DHRS7, TRIB2, STK4, GPATCH8, HECTD4, FGD3, HERC2, GMFG, ZRANB2, ANKRD26, SSB, SARAF, COMMD6, TMSB10, PRDX1, RIPOR2, ATF7IP, CPD, YBX1, RBM33, LSM6, RPS19, MPZL1, SEMA4D, UBP1, TUT4, VPS13C, KDM2A, SFPQ, SETD5, RPLP2, CELF1, RSL24D1, BCLAF1, SMIM15, PKN2, GZMK, RELCH, HP1BP3, SAMSN1, ABCF1, CCDC88C, PER1, CCNL1, RPA3, RNASEH2C, IFNG, JMY, PDXDC1, VPS13B, PPP3CA, KPNB1, PGGHG, LSM7, TMEM131L, ATP2A3, KIAA0232, RNF181, TAGLN2, PLEC, NFKB2, ICE1, MARK3, ZNFX1, CHD1, CHD6, UBE2L6, RPL27A, ARPC5, PAG1, UGCG, RPS13, SLFN12L, SMARCA2, NAA16, SPG11, RPLP1, CCNH, HINT1, SYTL2, ARL6IP5, PUM2, EIF4B, PCNP, NDUFB11, RPL41, ATP5PD, KLC1, KMT2A, EIF3K, OFD1, CD164, GCC2, SRSF7, FNBP1, SMC4, H3-3B, NABP1, BLTP1, WDR26, INTS6, CCDC142, EEF1B2, NIBAN1, DNMT1, CRIP1, SFSWAP, PPP4R3A
